Paper: PMC12789039
Source: Rummagene, which extracts columns of genes from supplementary tables. Genes are given as human symbols even where the study used another organism, and not in the table's order.

Column: 44400_2025_45_MOESM2_ESM.docx-5-Locus
Genes (42): ABO, ADAMTS7, ANGPTL4, ANKS1A, APOB, ATP2B1, BCAS3, C2, CETP, CXCL12, EDNRA, FLT1, GUCY1A1, HDAC9, HHIPL1, IL6R, JCAD, KCNK5, KSR2, LDLR, LIPA, LPL, LRP1, MIA3, MRAS, NOS3, PCSK9, PDGFD, PHACTR1, PLPP3, SCARB1, SH2B3, SMAD3, SMG6, SORT1, SVEP1, SWAP70, TCF21, TRIB1, UBE2Z, WDR12, ZC3HC1
